Paper: PMC10568974
Gene lists read by software from the paper's tables and supplementary files (Rummagene). Names were converted to human gene symbols, whatever the organism studied; row order is not kept.

Column: HSR2-6-e1622.nxml--ID
Caption: Moreover, maftools 3**2**  Relationship between PPI score and somatic variationNSD1PTPRZ1GRM1ELMO1FLNAVPS13CCUX2PKD1L1PCDHA6ASXL3PKHD1L1ERICH3GRIN2AFAT4EPHA2
Genes (342): ABLIM1 ACO1 ACP2 ACTB ACTN1 ACVR1 ADA ADAMTS6 ALDH18A1 ALDH1B1 ALOX12 ALOX12B ALS2CL ANGEL1 ANXA5 APLP2 APOC1 APOE APP APPL2 ARHGAP29 ARHGEF7 ARL4C ARMC1 ARPC1B ATG12 ATP10B ATP2B4 ATP6V1C1 AXL B4GALT3 BCAR3 BCAT1 BMP7 BSPRY BTG3 CALML3 CALML5 CAMK2N1 CANX CAV1 CBR3 CD177 CD28 CD300C CD63 CDH11 CDS1 CEACAM1 CEACAM5 CEACAM6 CEBPB CES3 CFL1 CHPF CHST11 CLSTN2 CNIH3 COL10A1 CRNN CRYM CSTA CSTB CTSB CTSZ CXADR CYB5R3 CYP2C18 CYP2C19 CYP2C9 CYP3A5 CYP4F12 DBI DBNDD1 DCUN1D4 DDOST DENND2D DKK3 DLG3 DLX5 DOCK2 DPY19L1 DSC2 DSE DSG1 DSG2 DSP DUOX1 DUOX2 DYSF ECHDC2 EFEMP1 EGLN3 ELK3 EMP3 ENSA EPHX2 EPN3 ERBB2 ERBB3 ERF ETS1 EVPL EYA2 FADS3 FAM135A FARP1 FCF1 FGFR2 FHL2 FHOD1 FLG FLII FNDC3A FOXF2 FPR1 FSTL3 FUT2 FUT3 FUT6 GABARAPL1 GCHFR GDPD5 GFPT2 GIPC1 GLG1 GLS GLTP GNA12 GNPDA1 GNRHR GRB7 HDAC9 HIBCH HK3 HMGN3 HOOK1 HOPX HOXA1 HOXC6 HSP90B1 HSPA4L HTR7 ICAM1 IGFBP2 IL10RA IL21R IL2RB ILK INHBA INHBB INPP4B ITGA3 ITGB3 IVL JAM3 JMJD6 KBTBD2 KLF10 KLK10 KLK11 KLK12 KRT24 KTN1 LAD1 LAMB3 LARP6 LASP1 LCN2 LGALS1 LHFPL2 LITAF LLGL2 LRP12 LRRC8D LTBP4 LY6G6C LYPD3 MAGEH1 MAL MAP1B MAP4K4 MAPK13 MGAT1 MICAL2 MMP13 MMP2 MPP1 MPZL2 MRAS MRPL15 MRPL22 MS4A4A MSC MSMB MSN MT1F MTMR6 NCF2 NDFIP1 NDRG1 NEDD9 NFE2L1 NHERF1 NID1 NLRX1 NMU NOD1 NOX4 NRIP1 NRSN2 NT5E NTAN1 NTF3 NTRK2 NUDCD3 OLR1 OVOL1 P4HA1 PANX1 PAX9 PDIA6 PEA15 PELI1 PGAP1 PIK3IP1 PITX1 PLA2G3 PLAUR PLCD1 PLEKHH3 PLXNA2 PNMA1 POF1B POLR1E POLR1F POMT2 POPDC3 PPL PRKAB2 PRPSAP1 PRSS12 PRUNE2 PSCA PSD3 PSEN2 PTDSS1 PTK7 PTPN13 PTPRC PTPRE PTPRR PVR PXN RAB25 RAB31 RABGGTB RAPGEFL1 RASAL1 RGS19 RIPK2 RNF121 RNF14 SACS SAMD4A SASH1 SCEL SCG2 SCG5 SCNN1A SCNN1B SERPINA1 SERPINE2 SERPINI2 SFXN3 SGPP1 SH2B3 SIL1 SIRT7 SLC16A6 SLC20A1 SLC25A10 SLC25A32 SLC39A8 SMAD6 SNAP23 SNX10 SOAT1 SPCS3 SPINK5 SPRR1A SPRR1B SPRR3 SPTBN2 ST3GAL2 STAP2 STC2 STK10 STX2 SULF1 TACSTD2 TAF7 TFPI2 TGFBI TGFBR2 TGFBR3 TGM1 TGM3 TGM5 THBS1 TIAM1 TINAGL1 TM7SF2 TMED2 TMEM184B TMOD1 TNFRSF12A TNPO1 TOR1A TOR1AIP2 TPM1 TPST1 TRAM2 TREM1 TRIM29 TRIM32 TSPO TTC9 TWSG1 UFM1 ULBP1 VASP VEGFC VSIG4 WNT4 XYLT2 YKT6 ZMAT5 ZNF281 ZNF639 ZNF750 ZNF787

Column: HSR2-6-e1622-s003.docx-1-id
Caption: accessible to the public (Genomics of Drug Sensitivity in Cancer [GDSC], https//www.cancerrxgene.org/). 39 Table **S1**  Supporting information  Click here for additional data file
Genes (19): AIM2 CASP1 CASP3 CASP4 CASP5 CASP6 CASP8 CASP9 GPX4 IL18 IL1B IL6 NLRP1 NLRP2 NOD1 NOD2 PRKACA PYCARD TNF
